Paper: PMC4147934 (part 2 of 2)
Gene lists read by software from the paper's tables and supplementary files (Rummagene). Names were converted to human gene symbols, whatever the organism studied; row order is not kept.

Column: 1755-8794-7-50-S3.xlsx-gene-set_table-Unnamed_25
Caption: We downloaded 21 gene sets related to prostate cancer from Markert et al. [**3**]  Additional file 3Genes and gene sets  Click here for file
Genes (39): KCNK5, HSPE1, B3GNT7, ESPL1, KIN, BLM, HNRNPH1, NOP56, SLC5A5, LAMTOR2, SRSF1, MMP14, NFKBIL1, NDOR1, BRIX1, PPAN, HNRNPA2B1, EIF3B, AEN, IPMK, KLF16, EIF3A, RRM2, NDUFS6, HNRNPM, DCAF11, ZBTB37, IP6K1, SLC16A1, HNRNPR, GAR1, TRMT2A, HNRNPA1, LMLN, PLIN3, PIDD1, SNRPE, TOE1, MANF

Column: 1755-8794-7-50-S3.xlsx-gene-set_table-Mesenchyme
Caption: We downloaded 21 gene sets related to prostate cancer from Markert et al. [**3**]  Additional file 3Genes and gene sets  Click here for file
Genes (114): B4GALT1, UNC93B1, SLC39A8, TTC38, SERPINA1, CD151, IFITM3, RRAS, RUNX1, NECTIN2, PDLIM7, LRRC32, LIF, CHI3L1, HSD3B7, BACE2, PDPN, HRH1, FOSL2, PMEPA1, PLEKHF1, EMP3, HK3, ICAM1, ACTA2, TRABD, CCDC9B, STEAP3, C1QTNF1, OSMR, ANGPTL4, FAM20C, PLAUR, TRIM47, NRP1, ADGRF5, TPP1, EHD2, SHC1, TWF1, IL32, PAPPA, ECE1, SPRED3, SHROOM3, SOCS3, DEF6, ANPEP, SLC16A3, LZTS1, TAGLN, TNC, MYO1D, FES, ANGPT2, PML, FLNA, SLC12A9, COL4A1, BCL3, RHOJ, NCLN, JUNB, C1R, EFNB2, ACTN1, TIMP1, MYL9, SERPINH1, EMP1, COL4A2, CA12, ITGA7, PLAU, PELO, RAB34, IFITM2, EFEMP2, SLC25A37, FGFRL1, ITGA5, CAVIN1, SBNO2, PDGFRL, RYR3, FBN1, PI3, ITGA3, THADA, TNFRSF10D, TRIM56, ESM1, S100A11, NEURL2, PDGFA, ALDH16A1, SLC67A1, OSBPL3, MAP2K3, RRBP1, ZYX, HOMER3, SERPINE1, SALL4, MYH9, C1RL, PLA2G5, MVP, EPAS1, PARP10, LPAR1, SGSH, METRNL, CD248

Column: 1755-8794-7-50-S3.xlsx-gene-set_table-Unnamed_27
Caption: We downloaded 21 gene sets related to prostate cancer from Markert et al. [**3**]  Additional file 3Genes and gene sets  Click here for file
Genes (18): CD274, FLT1, FCGR2C, TMT1B, THBD, BHLHE40, PDLIM4, GALNT4, GGN, FPR2, CECR2, DLC1, SPOCD1, FGG, MMP14, PIEZO1, NRP2, KLF16

Column: 1755-8794-7-50-S3.xlsx-gene-set_table-P53
Caption: We downloaded 21 gene sets related to prostate cancer from Markert et al. [**3**]  Additional file 3Genes and gene sets  Click here for file
Genes (15): DACH1, ANKRD30A, CACNG4, TFF3, CAPN8, DNALI1, SCGB3A1, PXMP4, STC2, NPY1R, CYBRD1, AGR2, TRIM58, AFF3, TFF1

Column: 1755-8794-7-50-S3.xlsx-gene-set_table-PRC2
Caption: We downloaded 21 gene sets related to prostate cancer from Markert et al. [**3**]  Additional file 3Genes and gene sets  Click here for file
Genes (380): FOXA2, PTGER4, HS3ST3B1, PKP1, NKX3-1, CYP27B1, NPY1R, PKNOX2, FBN2, GUCY2D, CD8A, KCNH1, CHODL, COL4A5, ANKRD27, ICAM5, OTP, GRIK1, POU4F1, PLXNA2, KLF4, FGF20, VAX2, KCNQ3, PROK2, MAB21L2, METRNL, SSTR2, TBR1, HOXD3, HEY1, GHR, PHOX2A, FEZ1, DPY19L2, IRX3, SRD5A2, CIDEA, COL24A1, ONECUT2, WNT16, KCNV1, SLC6A1, CLEC14A, SLC6A5, SCN4B, GPM6B, ARHGAP20, SLC35F3, SORCS1, PTHLH, PENK, LGALS3, BNC1, POU4F2, TRADD, MESP1, HOXB3, NR2F2, WT1, SLC26A4, FOXJ1, HOXB2, SLC24A4, CSMD3, NPNT, NEUROG2, LHX2, MLLT3, HSF4, NR4A3, ASCL1, DSC3, PHOX2B, NPTX1, CHST8, TRIM36, GATA2, MAPT, EPHA5, ADRB1, SLC9A2, NELL1, COLGALT2, GRM7, ATF3, ITGA4, CYP26A1, SPOCK3, PITX1, CAMK2N1, GRIN3A, GHSR, FOXF1, FBXO3, MT1H, HOXB6, EOMES, CHRD, OCA2, GPC5, SLITRK1, TCEA3, DMRT2, HES2, DACH2, PCDH17, KCNH3, COL9A2, CORO6, USH1G, RASGRF1, NEUROG1, CITED1, SIX2, TBX3, GDNF, ELMOD1, SGPP2, OSR1, SIDT1, CD34, HMX2, HBA2, TTYH1, CALCA, REPS2, TRIM9, FAM43B, HPCAL4, EPAS1, CDC50B, VDR, CACNA1D, CNNM1, RGS10, PTPRU, SLC1A4, ADCY8, CXCL14, NFIX, BCL2, NPR3, STMN2, CHRDL2, MT1A, ZMYND15, EFNA3, SLC9A3, MAFB, SCNN1G, PAX3, F2R, PAX9, SOX17, SEMA6D, INSRR, PAX7, ADARB2, MYF6, LPL, GRIK3, KCNA1, FBP1, EVA1C, LRCH2, FBXL8, HAND2, VSX1, HOXC6, NTN1, ITPKA, PCDH8, PGM5, COL4A6, CLTRN, NTNG2, NTRK1, NAV2, TAFA4, HOXC8, SLCO5A1, LHX6, HOXB13, LRFN5, FRMD3, WNT11, KCNK12, FLI1, UCP1, SV2B, PTGR3, HOXD4, PAX2, PITX2, ROBO3, PAX8, HOXC4, MAPK4, MAL, SFRP1, KAZALD1, PIP5K1B, NRG1, PDGFRA, SORCS3, COL25A1, PTGER2, SLC32A1, DIO3, SPAG6, DACH1, LBX1, RASSF5, FOXE1, ALOX15, COMP, CH25H, EPHB1, COL27A1, EPB41L4A, UNC5C, CACNA1G, CLSTN2, FZD10, DKK1, PTGFR, GATA3, CBLN1, TBX2, PXMP2, FOXD4L1, UCN, BTG2, DLX2, FOXL2, HHEX, CFAP91, ZNF436, ABTB2, ATOH8, NTRK2, TSLP, CXCL16, DLX4, STXBP6, FGF5, CSMD1, CASZ1, LMX1B, COLEC12, EFNA1, RBP4, OLFML2B, IGSF21, DKK2, ASCL2, SLC30A4, SCD5, CBX8, POU3F1, MSX1, IL7, NEFL, CDK5R2, RAX, GNA14, KL, ABCC8, HHIP, FLRT2, NEUROG3, CBR3, EPHB3, PTPRT, PPM1E, CTNND2, EGFL6, IRX5, SLCO2A1, MCOLN3, KCNC2, KCNAB1, INA, GSC, TBX1, ADRA2A, RNF128, SLIT2, HPSE2, TBX21, ASTN2, FZD2, ZNF503, CEMIP, NKX2-2, OXCT2, MYOD1, DUOX1, HOXB7, GUCY1A1, PMP22, SOX7, ST8SIA2, GRIA2, DOK6, MSC, HOXD9, CNTFR, RPS6KA6, SHOX, FGF9, SLITRK3, KCNC4, DLX1, TMEFF2, PDE4DIP, SPON1, DUSP4, PODN, COL2A1, SIX6, BRINP3, HOXD13, HOXD1, TBX5, LYSMD2, NEUROD1, SOX14, FUT4, DHH, JUN, SIX1, WNT7A, LTBP2, CRLF1, CDH7, GJB2, CLCN5, ZBTB16, HHAT, ADRA1A, CDX2, PTGDR, SLIT1, POLE, ISL1, TFAP2E, BARX2, MYO5B, PTGER3, GALNT18, ESAM, IRX4, CYP26B1, CDKN2C, PRAC1, KCNK2, KCND3, ADCY4, FEV, SIM2, ESPN, WNT2, SLC30A3, PAPPA, RYR3, FOXD2, NCAM1, EGR3, KCNMA1, DDAH1, CRYBA2, KCNK13, CRHR1, ELAPOR1, TMOD2, NOL4, SSTR1, SLC27A2

Column: 1755-8794-7-50-S3.xlsx-gene-set_table-Unnamed_33
Caption: We downloaded 21 gene sets related to prostate cancer from Markert et al. [**3**]  Additional file 3Genes and gene sets  Click here for file
Genes (217): DRD5, GIMAP5, FOXD4L4, CRTAC1, MGARP, HOXC5, NKX3-2, HOXD12, CA10, WNT1, LHX8, LHX5, BARHL2, CMTM2, DGKI, NEUROD2, VASH1, STK32B, OPRD1, MNX1, KCNK4, PRKCE, PRLHR, HS6ST3, BATF3, ADCYAP1, PITX3, TRH, DCHS2, LHX4, ADAP2, POU4F3, PARM1, FOXD4L3, IL1RAPL2, EGR4, GDF7, HBA1, BARHL1, OLIG2, ZFYVE28, GDF6, HOXC12, PRDM12, KY, PLEC, NKX2-3, DCLK2, CDH23, SFRP5, ADRB3, SLC30A2, HOXD8, PTF1A, ISL2, SCTR, GPR88, OTX2, SHOX2, RIPK3, FAM163A, SUSD4, PRKG1, LAMP5, GPR101, ZIC1, OTOP1, GSX1, HTR7, FAM89A, LRP2, EN1, HNF1B, FEZF2, PDZD2, ERBB4, GSC2, IKZF3, PIR, GRID1, INSM2, HSPA6, FFAR4, B4GALNT2, LRATD1, DLL4, DSCAML1, ALX4, GAD2, NKX2-8, LGR5, TPPP3, NPAS4, WNT3A, BRINP2, ADAMTS15, FIGLA, HRK, BHLHE23, ADAMTS18, SYT12, RTL4, HTR1A, GPR12, ALKAL1, ANKRD20A1, TMEM59L, FGF3, GSX2, MAB21L1, FOXG1, CD70, FOXD3, CGB7, ZIC4, CYP26C1, PGR, GABRA2, NEFM, GATA4, KIRREL3, WRAP73, GALR2, CACNA1B, HOXB1, OTOP2, SIX3, POU3F4, FRMPD4, OTX1, GATA6, HOXC11, OTOP3, FOXB1, GJD2, RAB6C, TRPC5, MT1B, LONRF3, ARL9, ZFHX3, NRG2, LTK, WNT10A, ECEL1, ZEB2, FOXL1, RTN4RL2, BMP8A, ILDR2, AQP5, RGS9BP, NPAS1, RGCC, SLC1A2, ESX1, NT5C1A, RGS20, DPF3, NKX2-1, RASL10A, NAGS, DUOX2, DMRT1, ASTN1, VSX2, DMRT3, HOXB8, SLC6A3, PYY, VAX1, TLX2, CACNA1E, ONECUT1, BHLHE22, LRRC71, TP73, PIGZ, PDX1, SLC10A4, ADGRL3, TRIM67, WNT10B, THBD, BHLHE41, B4GALNT1, MKX, RIMKLA, KCNA3, ALX3, GABRA4, CGB8, DLX3, CBLN4, WNT6, OAF, PAX6, DGKG, ATOH1, TAL1, BARX1, TLL1, GBX2, NKX6-1, HMX3, SHH, SHC4, CYP24A1, HES7, EN2, PAX1, HTR2C, TLX1, LRRTM1, DCC, NKX6-2, CNRIP1

Column: 1755-8794-7-50-S3.xlsx-gene-set_table-PRC_New
Caption: We downloaded 21 gene sets related to prostate cancer from Markert et al. [**3**]  Additional file 3Genes and gene sets  Click here for file
Genes (314): MYC, RYR2, RSRC1, NEFL, DMRT2, HOXA4, ADM, FEV, ADAMTS1, FOXD1, UNC5B, PHLDA2, DRD4, TBX20, ASCL1, HS3ST1, NEUROG1, SIX2, IRF5, SLITRK4, HOXB13, GATA5, HOXB2, FGFR3, COL4A2, GATA3, VAX2, ADGRA2, PTGR3, HOXD11, LMBRD1, POU4F2, LEF1, NETO1, BMP4, STXBP6, INSM1, IRX3, JUN, IGFBP5, KCNA1, CNTNAP1, MSX1, FGF9, MSX2, SEMA6A, IRX1, DKK2, CPEB2, PITX2, KCNC4, LMX1B, FLI1, UNC5C, CPNE7, HOXC8, OSR2, LHX9, DMRTA1, SPON1, LHX2, ADRB1, CBX8, NRP1, SMARCA2, NKX2-2, RELN, ADCY8, SLC32A1, POU4F1, CLSTN1, OCLN, DLX4, HOXD9, TBX3, DUSP9, LRAT, SLITRK3, PTGER4, CYP26A1, NR2F2, SRD5A2, GDNF, OTP, SLC23A3, NFATC1, TBX2, FGF5, HOXD10, TACSTD2, RAX, SERPINE2, TMEFF2, HOXA13, PTPRU, CXCR4, ADRA2B, SLITRK5, ZFPM2, CRABP1, GADD45G, PODXL, LHX6, RTN4RL1, IRF2, FOXD4, FBN2, SCARF2, REM1, UBE2J1, PITX1, NEUROG3, PCDH7, GRIN2A, CBX4, KCNK12, HOXA6, LSM2, ARHGAP20, DLL1, FOXA2, PHOX2B, EOMES, TWIST2, CDKN2C, TCF21, HSPA1L, TBX5, FOXP2, LRFN5, DLX1, FBN1, TNFAIP2, CEBPA, TBX15, PANK4, GBF1, HES5, GAB1, BARX2, MAFB, GFRA2, CYP1B1, PAX7, EGR3, COL2A1, LRBA, GRM8, ID3, GNAL, RAB20, CRHR1, SLC30A3, PAX3, PRKAG2, SEMA6D, NTF3, ARG2, COL4A1, SIX6, IRX2, HOXA10, LRRN1, HOXD13, COLEC12, NPTX1, LRP8, HOXA2, CHST8, SOX18, CNTFR, OLIG1, MEIS1, HOXA3, CDH11, HPCAL4, CD14, HOXB5, CYP27B1, EPAS1, NEUROG2, GABRA1, SIDT1, CCND2, SIM1, AR, FRZB, GRIK2, PPP1R14C, WT1, FOXE1, BUB3, GHSR, NTN1, ADAMTS5, PDGFRA, PAX2, BMP6, GFRA1, SLIT2, SOX9, FOXC1, FOXL2, PCDHGC3, CCBE1, HOXA5, ZC3HAV1, NPAS2, CDKN1C, FZD1, CREB1, CBLN2, FZD2, ZFPM1, HMGA2, FZD8, DGAT1, DACH1, CAV1, EGR2, EFHD1, IRX5, FOXQ1, MTO1, AATF, NOL3, VSX1, VGLL2, PCDH1, PTPRT, PLXNC1, PHPT1, ZEB2, ST8SIA3, STIL, PINX1, OSR1, BCL11A, TIAM2, COL12A1, NRN1, PRDM8, CDH13, FOXC2, HOXC6, EPHA5, SFXN3, PCDH8, SSTR1, MAB21L2, ATF3, RNF150, UCN, HOXB6, COL19A1, EBF2, NOL4, CDH2, HOXA1, CDK5R2, FLRT2, BACH2, RASGRF1, HSPA1A, PAX8, CHST2, HOXB7, CORIN, HEY2, HSF4, WNT5A, CALN1, ALDH1A2, HMX2, TOX, NFIX, CNR1, ATOH8, ST8SIA2, BCAN, ADRA1A, FOXF2, NEFM, HSPA1B, HOXA11, PCDH18, PCDH10, GSC, UNC5D, CCR9, DIO3, CXXC4, COL27A1, CDX2, PKP1, WNT16, WNT2B, SLC16A2, TDRD6, BMP7, SIX1, PRDM16, DLX2, PROX1, FOXA1, COMP, SOX21, EFNB2, TBR1, CXCL12, ONECUT2, HS3ST3B1, HOXB3, NR2E1

Column: 1755-8794-7-50-S3.xlsx-gene-set_table-Unnamed_35
Caption: We downloaded 21 gene sets related to prostate cancer from Markert et al. [**3**]  Additional file 3Genes and gene sets  Click here for file
Genes (132): DGAT2, GATA4, CDH22, CNIH3, TRPC5, OLIG3, IGDCC3, MFSD2A, GATA6, EN2, PAQR9, ALX4, HES7, LHX5, POU3F3, CHRM4, DMRT3, SSTR4, EVX1, ISL2, SHH, LMX1A, RTN4RL2, OLIG2, CDH4, NTRK3, SFRP5, ZNRF4, ATOH1, OTX1, WRAP73, MAB21L1, EFNA5, DLL4, LMO1, TBX4, CYP24A1, FLT4, NEUROD2, DPF3, GDF7, HOXC9, ADRA1D, PDX1, HTR6, ASB3, NKX2-3, SIX3, IL15RA, WNT1, KIRREL3, TLX3, KCNA6, HOXD12, CDH8, ADAMTS19, ZAR1, GSX1, HMX1, DLX3, RGS20, NHLH2, CDK14, MDGA2, AVPR1A, NRP2, NKX6-2, IGF2, GRID1, ONECUT1, FFAR4, VSX2, MNX1, HOXC12, TRHDE, POU4F3, GDF6, GALNT17, EN1, NKX6-1, OVOL1, SOX3, NKX3-2, PAX1, HOXC10, FLT3, TLX1, PPM1L, NAE1, GPR150, HAND1, HTR1A, HOXB4, LRRTM1, PITX3, PAX5, ZIC4, ALOXE3, BHLHE23, HAPLN4, SHOX2, ZIC1, GRM6, WNT3, FLT1, POU3F2, PAX6, EPHA7, HOXB8, NKX2-1, NKX2-5, BHLHE41, PFDN4, TLX2, GPR50, IRS4, THBD, POU3F4, BHLHE22, HOXD8, LOXL3, HOXB1, GBX2, HTR1B, GAD2, BARX1, FGF3, SHC3, FGF8, TNXB, ALX3, VAX1

Column: 1755-8794-7-50-S3.xlsx-gene-set_table-PTEN
Caption: We downloaded 21 gene sets related to prostate cancer from Markert et al. [**3**]  Additional file 3Genes and gene sets  Click here for file
Genes (54): MYH11, RPS6KA5, RPS23, LRP4, CUL4B, COMP, DUSP6, WDR73, SPRED2, EPHA4, ECE1, ASB6, JAM3, RAB27B, MAP3K12, WBP1L, DMAC2, FMOD, CTPS1, TUFM, PDGFRB, PTPRM, SEMA5A, STK38, PTEN, SPART, ENPP3, ITPK1, PLCE1, RPS6KA3, IDE, TPST2, BTAF1, ACTR1A, PDGFA, CNN2, GNA11, WASHC5, LEFTY2, STK16, DCTN2, PCBP2, ABLIM1, GABARAP, ATP9B, MAF, STMN3, RACK1, DKK3, EIF4EBP2, TRIM4, ATAD1, ING3, SEMA6D

Column: 1755-8794-7-50-S3.xlsx-gene-set_table-Unnamed_37
Caption: We downloaded 21 gene sets related to prostate cancer from Markert et al. [**3**]  Additional file 3Genes and gene sets  Click here for file
Genes (14): CAND2, FSCN2, TCTN3, UQCR11, TMED10, VPS36, TGFB1, ATG10, PLA2G4B, TSC22D1, ZMYND8, SPTBN5, TRIM13, MIER2

Column: 1755-8794-7-50-S3.xlsx-gene-set_table-PTEN-
Caption: We downloaded 21 gene sets related to prostate cancer from Markert et al. [**3**]  Additional file 3Genes and gene sets  Click here for file
Genes (84): PATL1, STAT1, TCF19, ESRP1, MRPL50, RFC4, CENPE, PAICS, RAB27A, SNRPD1, DTX3L, THAP12, GMPS, HDAC2, TGFBRAP1, ARL6IP6, MRPL3, CTPS1, PRDX1, SRPK1, MRPL48, ILF2, KIF23, STMN1, ZNF672, MANEA, NELFE, RAD51C, RAB6A, PLSCR1, CLNS1A, TIMM17A, TP53BP2, STIP1, GPKOW, UBQLN1, BIRC3, SNAPC3, MCM3, CBX1, SGO2, CCNB1, BUB1, KIFC1, CPZ, MGST3, KIF14, VRK2, CKS2, CDC7, RACGAP1, UMPS, MELK, CDH12, RUBCN, EXO5, WDHD1, KATNAL1, ZDHHC13, GART, PACC1, PTTG1, PARP14, ARMC8, CHORDC1, RBMX, SUMO3, PIK3CA, GZMH, CCNB2, CHAF1B, MLF1, ATAD2, MCM6, U2AF1, PNPT1, TOPBP1, KPNA2, ANP32B, NUP160, SENP5, DRAP1, PSMD12, NEK2

Column: 1755-8794-7-50-S3.xlsx-gene-set_table-Unnamed_39
Caption: We downloaded 21 gene sets related to prostate cancer from Markert et al. [**3**]  Additional file 3Genes and gene sets  Click here for file
Genes (25): DHX58, CFAP20, MRS2, HLTF, MARCHF7, BRWD1, CDCA2, SACK1D, CENPW, TASOR2, TRA2B, KIF2A, SAMD9L, NUDCD1, DLGAP5, HNRNPU, DCAF6, AURKA, GPBP1L1, KIF4A, RSF1, KIF2C, CCSAP, SRSF1, METTL18

Column: 1755-8794-7-50-S3.xlsx-gene-set_table-Proneural
Caption: We downloaded 21 gene sets related to prostate cancer from Markert et al. [**3**]  Additional file 3Genes and gene sets  Click here for file
Genes (173): FAM110B, BMP2, SEPTIN4, OLIG1, MAF, RPRM, AJAP1, ABLIM1, RPL5, THRA, SUSD5, HIP1R, SLC1A1, FBXL15, SSTR2, DPP10, DUSP26, GPRC5B, PDK4, FLRT1, HDAC5, CYFIP2, GRIA2, B3GAT1, FGF12, FAIM2, CALN1, MICU3, ASCL1, SLC18A2, C1QL1, CNTN1, GABBR1, OMG, DTX4, FXYD6, CRTC1, WNT7B, NUMA1, CNTN3, RAB11FIP4, DSCAM, RASL10A, MAPK8IP2, ZC3H12B, PLEKHB1, NTN4, ALDOC, PLCB1, TIMP4, NET1, WDR86, PDK2, FSD1, DLL1, SOX8, CALCRL, SCN3A, MAPT, SH3GL2, KIF1A, ABLIM3, SGCG, HSPA12A, ELMO1, CCNK, EPB41L2, RTN1, APOE, JPH4, GABBR2, SSTR1, PRKCZ, CRYAB, P2RX7, EPHB1, AP2B1, PKP4, KIF5A, LUZP2, KSR2, PHACTR3, SORCS3, DLGAP1, RPL13, FBXO2, SOX6, TTYH1, KCNQ5, NDRG2, ZCCHC24, P2RY13, FUT9, ATP6V1G2, GALNT13, KCNB1, NCAM1, SMAD9, ARHGAP22, TMOD2, TPM1, SNAP91, RAB6B, DNM3, KLRC1, DLL3, GNAL, EHD3, PSD, ID4, HEY2, NAP1L3, DNAJC12, SLC25A21, DOK6, SLIT1, CMTM5, PCSK1N, SORBS1, TPCN2, GNAO1, RAP2A, PTGDS, SMOC1, STOX1, HS3ST4, ABHD6, REPS2, MPPE1, SERINC5, ADCY2, PDE2A, TMEM100, ANKS1B, NALF1, PKNOX2, ZNF804A, MN1, GABRB3, ASB13, RIMS2, TMEM59L, PID1, ARL3, ALDH5A1, GLUD1, SEC31B, RPL37, ACSM5, SCD, TRIM31, PCSK6, NRG3, FGF13, ATRNL1, RAC3, CSDC2, TMEM121B, SLC1A4, GAD1, BCAN, TMLHE, SLITRK5, CSMD3, CBX7, IL17D, SCG3, GAB2, HLF, RASSF4, FERMT1, NTRK2, SGSM1

Column: 1755-8794-7-50-S3.xlsx-gene-set_table-Unnamed_41
Caption: We downloaded 21 gene sets related to prostate cancer from Markert et al. [**3**]  Additional file 3Genes and gene sets  Click here for file
Genes (57): GGTA1, LGR5, NKAIN4, TAFA5, FAM13C, JPH3, SLITRK2, GRIK4, PIANP, KIZ, MMP16, NOG, SEZ6L, RASGEF1C, FGF14, PHYHIPL, OVOL1, OLIG2, FRY, KCTD4, RIPPLY2, KLRC3, RGS9, USH1C, BEND7, GLUD2, DSCAML1, GPR158, NEU4, OPCML, MCF2, TAL1, RGCC, GRIA4, GABRA3, GRIA1, IKZF5, RUNDC3A, NALCN, SPHKAP, ADAM22, PARD3, LRRC4, AKR1C1, KIF21B, NRSN1, FAM133A, SHD, TNKS2, GRID1, F2, KCNN3, FSTL5, ARPP21, ZDHHC22, ENHO, ZNF488

Column: 1755-8794-7-50-S3.xlsx-gene-set_table-Proliferation
Caption: We downloaded 21 gene sets related to prostate cancer from Markert et al. [**3**]  Additional file 3Genes and gene sets  Click here for file
Genes (153): SMC4, ATG12, SDHAF3, TMEM79, PLK4, ITGA2, RPA3, FANCI, FBXO11, RECQL, MATCAP2, ECT2, PAWR, RBBP8, CCNB1, CENPI, FBXO5, TMEM38B, GINS2, CDC25C, BUB1, NEK2, SLC25A24, RRM1, MDFIC, CHAF1B, MAD2L1, TCF19, ACYP1, DBF4, PRIM2, DTL, CCDC34, NUCB2, DHFR, MCM6, CENPK, GINS1, CENPU, YEATS4, PEG10, AURKA, PAIP1, CEP15, SLF1, CENPE, LSM5, DONSON, STIL, DEK, E2F1, BARD1, NPHP1, TTK, KIF14, IFT74, USP1, TOP2A, KIF23, ERCC6L, PRPS2, EIF1AX, TRMT6, E2F7, MCM2, HELLS, CCNE2, PABPC4L, DYNC2I2, MND1, HJURP, TMPO, GGH, PPIC, ITGB3BP, CDKN2C, CENPN, PCLAF, CFAP91, CCNA2, KNTC1, ZWINT, DLGAP5, RAD51AP1, PPIG, TIFA, IL13RA2, DSN1, WDHD1, TTC12, PCNA, ABHD3, CDCA7, TRIM36, GJC1, CHAF1A, LMNB1, ASPM, TMEM106C, IFT25, IFT56, KIF18A, ABCA5, NUF2, SPIN4, CKS2, CENPL, BRCA1, TOM1L1, MTF2, CFAP96, CHEK1, C17orf75, EXOSC9, HMGB2, RBM24, NDC80, HMMR, CACYBP, PIN4, TMEM14B, CENPA, FANCD2, NCAPG, EZH2, ZNG1A, TIMELESS, CENPF, CCDC138, MLF1, CDKN2A, SMC2, NUSAP1, ANKEF1, RAD51, NASP, WEE1, CDK2, ZWILCH, RFC4, SGO2, CREBZF, TYMS, MNS1, MAGOH, MELK, FIRRM, CEP152, GMPS, TEX9, ZC3HAV1L, GCLM, LRIG3

Column: 1755-8794-7-50-S3.xlsx-gene-set_table-Unnamed_43
Caption: We downloaded 21 gene sets related to prostate cancer from Markert et al. [**3**]  Additional file 3Genes and gene sets  Click here for file
Genes (22): SHOX2, EVC2, RRM2, NCAPH, CDC6, DRC8, ZNF367, LRR1, PARPBP, BMAL2, ORC6, PDK1, KIF4A, MAGOHB, HAUS1, XRCC4, HAUS6, CENPW, EMP2, CEP19, E2F8, SPC24

Column: 1755-8794-7-50-S3.xlsx-gene-set_table-RAS
Caption: We downloaded 21 gene sets related to prostate cancer from Markert et al. [**3**]  Additional file 3Genes and gene sets  Click here for file
Genes (161): TGFA, PTGS2, PLXNA2, EGR1, TGFB2, CAPZA1, ITGA2, IL13RA2, FLNB, B4GALT1, SERPINB3, VANGL2, IER3, WDR5, DDX17, CASP2, MBNL2, PIK3CD, SEMA4B, KCNN4, MAP1LC3B, OSR1, TOP1, COL27A1, FOXQ1, NOLC1, CSNK1E, PNMA2, DUSP5, ULBP2, FOS, LYN, LHFPL2, RAPH1, LDLR, LGALS8, PI3, DUSP1, ARG2, KMT2C, TIMP1, MFAP2, ANGPTL4, TNFRSF10A, ITPR3, MDH1, CSNK1D, ATP2B1, CASP1, FLRT3, PPP1R15A, GAS1, BMP2, PALMD, JUNB, DUSP4, ELK3, PIM1, CXCL5, PVR, TNFRSF10B, ARHGEF9, HPSE, TIA1, SEMA4C, LRAT, MYD88, SDC1, KCNK1, SLC9A1, G0S2, SLC16A3, ABCA1, TBX3, MCL1, GLCCI1, STX1A, EPHA2, SPRY4, INPP1, UAP1, PHLDA2, SLC2A3, RUNX1, NDRG1, LRP8, TPM1, EHD1, HMGN3, TFPI2, CYP2R1, CALM2, SESN2, PTHLH, PRNP, KLF5, IL11, HOXC6, FN1, TCF7L2, CCNL1, SFN, SRRM2, DLST, IL1B, GLTP, CDCP1, SLC20A1, CXCL1, CCNA1, CXCL8, ADAMTS5, PHLDA1, IRX2, DUSP6, BCL6, GJB3, SERPINB5, TOB1, NFIB, SDC4, SKP2, PLAUR, SERPINB1, DLL1, NAV3, LIF, ADAM8, PIAS1, ZKSCAN8, PTPRE, S100A6, ADRB2, RNF152, C2CD5, TRIM22, SMTN, CYP1B1, HRAS, CCL20, UPP1, GK, TTC8, HK2, SESN3, ODC1, TNFRSF12A, ZFP36, PPBP, FBXO9, MID1, CYP27B1, CXCL2, SERPINB2, NT5E, DENND2B, CALU, CXCL3, SOCS1, EFNB1, AKAP12

Column: 1755-8794-7-50-S3.xlsx-gene-set_table-Unnamed_45
Caption: We downloaded 21 gene sets related to prostate cancer from Markert et al. [**3**]  Additional file 3Genes and gene sets  Click here for file
Genes (51): EREG, NAMPT, HBEGF, SLC25A37, LPAR2, GTPBP2, CCDC85B, CLC, FGFBP1, PPIF, B3GNT5, RRP9, TNRC6A, MALL, ITPRIP, SLC2A14, IER2, GJB5, MTUS1, C6orf141, CCNL1, TNS4, MMP14, TUBA4A, VEGFA, CD274, SLC6A15, KLF6, TOR1AIP1, MTCL1, ACOT7, HNRNPH1, SAT1, GDF15, H1-4, CHST11, BMAL2, SYNE3, CD55, FGFR2, MRGPRX3, ZBED2, IL1A, AHNAK2, PTX3, NFKBIZ, FERMT1, TRIB1, TSC22D1, DNAJC6, SMURF2

Column: 1755-8794-7-50-S3.xlsx-gene-set_table-iPSC1
Caption: We downloaded 21 gene sets related to prostate cancer from Markert et al. [**3**]  Additional file 3Genes and gene sets  Click here for file
Genes (100): RAB11FIP1, POU2F1, SPP1, UGP2, GRTP1, DNA2, CXADR, APOE, VASH2, PRODH, ST6GAL1, CRABP1, ZNF589, G3BP1, SOX13, GULP1, ADD2, TDRP, POLR3G, USP44, CTSV, LEFTY1, APOC1, MTF2, ARG2, TRIM24, RBPMS2, ZIC2, CYYR1, ZNF518A, HOOK1, TET1, SLC25A13, PTBP2, GABRB3, CDH3, KLKB1, CGN, MSH6, ELAPOR2, DNMT3A, NTS, UNG, CDH1, EPHA1, AASS, ARID3B, EPCAM, SCGB3A2, COBL, GPR160, NEBL, RASL11B, ZNF114, COCH, PLS1, ZIC3, WFDC2, SLC7A3, TENT5B, MRS2, MAL2, DNMT3B, CNTNAP2, SIRT1, JARID2, DMKN, SINHCAF, IGF2BP1, GCNT2, SALL2, SLC39A10, PMAIP1, CBX2, SCNN1A, SEMA6A, CLDN6, LEFTY2, HIC2, SYT6, ACTA1, PRSS8, PLAAT3, CORO2A, SH3GL3, PAK1, CRMP1, CYP26A1, WDHD1, CLDN7, DEPDC1B, CGNL1, AKIRIN1, SEPHS1, FZD5, STRBP, ZNF738, PSIP1, RESF1, SYT1

Column: 1755-8794-7-50-S3.xlsx-gene-set_table-Unnamed_47
Caption: We downloaded 21 gene sets related to prostate cancer from Markert et al. [**3**]  Additional file 3Genes and gene sets  Click here for file
Genes (18): ZSCAN10, ARHGAP42, USP28, VRTN, CALB1, CYP2S1, PROSER1, KDR, SOHLH2, OTX2, FOXH1, L1TD1, ADAMTS19, DPPA4, FOXA3, AUNIP, LIN28A, RMI2

Column: 1755-8794-7-50-S3.xlsx-gene-set_table-iPSC2
Caption: We downloaded 21 gene sets related to prostate cancer from Markert et al. [**3**]  Additional file 3Genes and gene sets  Click here for file
Genes (289): SLC7A8, DSC2, SEPHS1, F2RL1, MRPS9, TPM1, RESF1, SLC5A6, SLC25A13, ESRP1, PODXL, USP9X, JARID2, ZFP42, DIPK1B, PAK1, UNG, EDNRB, TENT5B, MRAP2, G3BP1, F11R, SLC16A10, RASL11B, SPP1, LPAR2, CTSV, RND2, UGP2, NUP35, SLC2A3, CD200, SERPINB9, MYO5C, ALPL, HNRNPU, PDPN, HEY2, ASRGL1, TET1, SYT6, CHST4, LRRC8B, CRMP1, CDH3, ZMYM2, FKBP4, PARP1, CACNA2D2, COL9A3, PDZD4, IDO1, FAM124A, CA2, GTF2E1, SFRP2, POU2F1, NTS, ADA2, SALL2, PLCXD1, SLC7A3, BEND3, HMGA1, VASH2, QPRT, RGS5, SYT1, STRBP, PMAIP1, CLDN6, RNF125, RAB25, GYG2, PLAAT3, DCLK1, CPVL, RAB3IP, DNMT3B, PPM1B, PRSS8, IMPA2, CDS1, POLR3G, SMARCC1, PPAT, ATL2, SOX2, NLN, SLC29A1, TXLNG, EPHA1, USP44, AP1M2, EZR, INPP5F, ZNF518A, ACTA1, PRIM1, TMEM125, ZNF738, JUP, APOC1, SPINT2, JADE3, SCNN1A, SYNE2, CGN, LEFTY1, TRIM36, AGTPBP1, LAPTM4B, CYP26A1, CBX2, DNA2, DEPDC1B, POU5F1, CLDN10, ICA1, CRABP1, SALL4, PKP2, TFAM, GAP43, GLDC, ZNF589, SYT13, SNX10, CORO2A, INAVA, BAIAP2L1, LINGO1, GPR19, CXADR, MAP7, PRODH, GPR143, ARID3B, CENPU, HS6ST2, NELL2, MATR3, KRT8, KIF5C, TPD52, SOX13, GABRB3, NPTX2, MAL2, ANK3, ROR1, KRTCAP3, ST6GALNAC3, CIMAP3, ARL4A, GRTP1, CGNL1, GCA, CA14, PLS1, INA, AUTS2, PLP1, CNMD, TRIM24, EARS2, AASS, ADGRV1, ERBB3, CA11, PHC1, PTPN4, PSIP1, SORBS1, ZNF91, CKB, SERBP1, ADD2, TDRP, ABHD17B, VAMP8, AGPAT5, NEBL, MRS2, TCEAL2, GCSH, SH3GL3, SHTN1, NAP1L3, SEMA6A, HOOK1, DPYSL3, NUP210, RNF138, OIP5, GPR160, ZNF138, HIC2, RNFT2, EPCAM, GRB14, LRATD2, SINHCAF, ZIK1, ZIC2, CLDN7, KDM2B, CYYR1, CNTNAP2, IGF2BP1, FKBP1B, DLK1, DDX25, MBD2, LSR, KLKB1, DSG2, WDHD1, MARCKSL1, FGFR4, UBE2G1, IQGAP2, UPF3B, FNBP1L, VANGL2, MSH6, ELAPOR2, B3GNT2, RNF44, APOE, FGF13, ZNF114, AKIRIN1, FREM2, FAM221A, BEX2, GDAP1, PTBP2, HDAC2, CDH1, FZD5, PELI1, RBM15, ADGRL1, GCNT2, HSPD1, DNMT3A, CACHD1, BEND4, GPM6B, ARL5B, FBXO2, ST6GAL1, HMGB3, COCH, ANOS1, KCNMB4, NMU, ZIC3, COBL, SCGB3A2, GULP1, SLC39A10, RBPMS2, DMKN, PPP2R2B, HAS3, CHD7, DIAPH2, SCG3, SIRT1, OLFM1, DSCC1, MTF2, KIF21A, SPINT1, WFDC2, KDM6A, VSNL1, RASL12, RHPN2, JADE1, MTA3, LEFTY2, CCDC138, ARG2, CHST9, RAB11FIP1, GFPT2

Column: 1755-8794-7-50-S3.xlsx-gene-set_table-Unnamed_49
Caption: We downloaded 21 gene sets related to prostate cancer from Markert et al. [**3**]  Additional file 3Genes and gene sets  Click here for file
Genes (50): METTL21A, OTX2, KCTD14, KIF26A, ZNF273, LIN28B, PMEL, SLC16A1, MTARC1, ARHGAP42, CALB1, FGFR2, ZSCAN10, PRDM14, IGDCC3, VRTN, ZNF107, SYNGR3, SNURF, DRAXIN, CYP2S1, SLC2A14, PIPOX, THAP9, SOX3, DPPA4, FOXA3, FGD6, USP28, FOXH1, RASGEF1A, HOMER1, L1TD1, AUNIP, KDR, CFAP95, ADAMTS19, POU5F1B, ORC1, PROSER1, SNRPN, SRSF1, RMI2, ACVR2B, PTPRZ1, LIN28A, ESRP2, SOHLH2, TNNI3, DPPA2
